Source: Rummagene, which extracts columns of genes from supplementary tables. Genes are given as human symbols even where the study used another organism, and not in the table's order.

Genes (21): ATP6V0A4, CCDC50, CDH23, CDKN1B, COL4A3, DCDC2, KIT, LRIG1, LRP2, MARVELD2, MKKS, MYO15A, MYO1A, MYO3A, NIPBL, OTOA, OTOG, OTOR, SLC52A3, TMIE, TSPEAR
Column: mmc12.xlsx-Table_S11-Table_S11_Divergent_sites_in_hearing-related_genes_between_toothed_whales_and_different_ancestral_branches_of_bats_across_116_mammals_Related_to_Figure_1; mmc12.xlsx-Table_S11-Unnamed_1
Caption: whales and different ancestral branches of bats across 116 mammals, related to Figure 1, **Table S11. Divergent sites in hearing-related genes between toothed whales and different ancestral branches of bats across 116 mammals, related to Figure 1**  Table S11. Divergent sites in hearing-related genes between toothed whales and different ancestral branches of bats across 116 mammals, related to Figure 1

Genes (47): ATP6V0A4, ATP6V1B1, CCDC50, CNTN5, COCH, COL11A2, COL4A3, CRYM, DCDC2, DIAPH1, ESPN, GJB2, GRXCR2, HEXB, HOMER2, ICAM1, KCNQ1, KIT, LRIG1, LRP2, MKKS, MYO15A, MYO1A, MYO3A, MYO3B, MYO6, NHERF1, NIPBL, OTOA, OTOG, OTOR, OTOS, PCDH15, ROR1, SLC26A4, SLC26A5, SLC52A3, SLITRK6, SOD1, SPRY2, SRRM4, TECTA, TMPRSS3, TPRN, TSPEAR, USH1C, ZNF354A
Column: mmc12.xlsx-Table_S11-Unnamed_3; mmc12.xlsx-Table_S11-Unnamed_4

Genes (5): ATP6V0A4, CNTN5, COL2A1, SLC26A4, SLC26A5
Column: mmc12.xlsx-Table_S11-Unnamed_6; mmc12.xlsx-Table_S11-Unnamed_7

Genes (20): CDH23, CNTN5, COL11A2, DIAPH1, HEXB, ICAM1, KCNQ1, KIT, LRIG1, LRIG2, LRP2, MYO15A, MYO1A, MYO6, OTOG, SLC26A5, SLC52A3, SOD1, SRRM4, TSPEAR
Column: mmc12.xlsx-Table_S11-Unnamed_9; mmc12.xlsx-Table_S11-Unnamed_10

Genes (36): ATP2B2, ATP6V0A4, CACNA1D, CDH23, CEACAM16, CHRNA9, CNTN5, COL11A1, COL4A3, DCDC2, ESPN, HEXB, ICAM1, KCNQ1, KCNQ4, LOXHD1, LRIG1, LRP2, MKKS, MYO15A, MYO1A, NAV2, NIPBL, OTOF, OTOG, OTOR, PCDH15, PGAP1, PJVK, SLC17A8, TECTA, TMC1, TPRN, TSPEAR, USH1C, ZNF354A
Column: mmc12.xlsx-Table_S11-Unnamed_12; mmc12.xlsx-Table_S11-Unnamed_13

Genes (6): ATP6V0A4, CHRNB2, COL11A2, KIT, LRP2, NDUFB9
Column: mmc12.xlsx-Table_S11-Unnamed_15; mmc12.xlsx-Table_S11-Unnamed_16

Genes (898): AACS, ABCA12, ABCA3, ABCC10, ABCC8, ABCF3, ABHD11, ACAP3, ACD, ACER3, ACKR2, ACRBP, ACSF3, ACSL3, ACSL5, ACSS3, ADAM11, ADAMTS1, ADAR, ADCK5, ADCY6, ADGRA3, ADGRE1, ADGRL4, ADPRM, ADRA1A, AFF1, AFTPH, AHDC1, AKAP10, AKAP13, AKAP3, AKNA, ALAS1, ALDH1L1, ANKRD27, ANKRD42, ANKRD60, AOAH, AP2A2, AP5Z1, APBA2, APBA3, APLP1, ARAP1, ARAP3, ARHGAP21, ARHGAP32, ARHGAP45, ARHGEF10, ARHGEF16, ARHGEF19, ARHGEF37, ARID4B, ARMC12, ARMCX2, ARSG, ASB16, ASCC1, ASGR2, ASS1, ATF3, ATF7IP, ATG2B, ATP10B, ATP11C, ATP12A, ATP13A3, ATP23, ATP4B, ATXN1, AXIN2, AXL, B3GAT1, BAIAP2, BAIAP2L1, BAIAP3, BBS7, BCAR3, BCAT1, BCL7A, BCL9L, BCO1, BEGAIN, BEST2, BFSP1, BICD1, BIN1, BIRC3, BLM, BLNK, BLTP2, BNC2, BPHL, BPIFC, BRD7, BRINP1, BRWD3, BSN, BTC, BTG2, BTNL9, BUB1, BUB1B, C11orf52, C2CD3, C5, C6, C9, CABIN1, CABLES2, CACNA1I, CACNA2D2, CACNG1, CALCR, CAND2, CAPN5, CARMIL2, CARNS1, CASKIN1, CASZ1, CBLC, CBR4, CC2D2A, CCDC14, CCDC158, CCDC184, CCDC22, CCDC40, CCDC77, CCDC88B, CCDC92, CCNL1, CCSER1, CCT2, CD101, CD22, CD68, CDA, CDC37L1, CDC45, CDC6, CDCA8, CDCP2, CDH1, CDH17, CDH20, CDH6, CDHR1, CDK5RAP2, CENPE, CEP104, CEP135, CERK, CERS5, CFAP161, CFAP65, CFAP69, CFAP70, CGN, CHAT, CHCT1, CHRDL2, CHST10, CHST3, CHST8, CLDN12, CLDN14, CLMN, CLSTN1, CLYBL, CNBD2, CNFN, CNGB1, CNMD, CNTRL, COBL, COL12A1, COL16A1, COL1A2, COL20A1, COL4A4, COL4A5, COL6A6, COL7A1, COL8A1, COL9A1, COL9A3, COMMD6, COMP, COMTD1, CPAP, CPB2, CPSF1, CPVL, CPZ, CREBRF, CRHR2, CRYBG1, CSF1R, CSF3, CSF3R, CSTL1, CTNS, CUL7, CUX2, CWC27, CYP27B1, D2HGDH, DAGLB, DCAF12, DCAF6, DCBLD2, DCHS1, DCPH1, DCST1, DDX20, DDX24, DDX60, DENND3, DGKZ, DHCR24, DHCR7, DHX36, DIS3L2, DIXDC1, DLG1, DLGAP4, DLL4, DMXL1, DNAJA3, DNAJC13, DNAL1, DNTTIP1, DOCK10, DOCK9, DOK2, DOK5, DOK7, DOP1B, DPAGT1, DPP6, DRC4, DSC2, DSCC1, DSP, DUOX2, DYNC2LI1, E2F2, EARS2, ECSIT, EDN2, EEF2K, EIF2B5, EIF3A, ELANE, ELF3, ELF4, ELK3, ELMO3, ELP4, ELP5, ELP6, EMILIN2, ENPP3, ENPP5, EPAS1, EPB41L2, EPC1, EPHB3, EPN1, ERAP1, ERGIC2, ERO1B, ESPL1, ESYT1, ESYT3, EVPL, F13A1, F2RL1, FAM114A2, FAM120B, FAM131B, FAM13B, FAM149B1, FAM151A, FAM162A, FAM167A, FAM3D, FANCC, FAT2, FAT4, FBH1, FCRLA, FGD3, FGF5, FHIP2B, FKBP15, FMN1, FMO2, FMO3, FN1, FNDC1, FNDC3A, FOSB, FOXK1, FREM1, FREM2, FRMPD1, FRS2, FRS3, FRY, FSAF1, FSD2, FTSJ3, FURIN, G6PC3, GAB2, GAB3, GABRD, GALC, GALNT11, GAS6, GCC2, GCDH, GDA, GFM2, GIGYF1, GJC1, GK5, GLB1L, GLRA2, GNG4, GNPAT, GOLGA5, GOT1, GP6, GPA33, GPAT2, GPATCH2L, GPC1, GPI, GPR149, GPR156, GPR17, GPR171, GPR31, GPRC5A, GRIA2, GTF2F1, H6PD, HACL2, HAL, HARS2, HEATR3, HEATR6, HENMT1, HERPUD1, HHATL, HIVEP2, HORMAD1, HOXB13, HR, HRH3, HSD11B2, HSD17B1, HSD17B13, HSD17B7, HSF5, HSPG2, HTR3B, HTR5A, HTT, IBSP, IBTK, IFIH1, IGF1R, IGF2R, IGSF10, IGSF8, IHO1, IKZF1, IL17RA, IL1RN, IL22RA2, INPP5J, INSRR, INTS1, IP6K3, IQGAP3, IQUB, IRAK1, IRF9, ISCA2, ITGA11, ITGA2B, ITGA7, ITIH1, ITPKB, ITPR2, JAK3, KANSL1, KAT6A, KBTBD12, KCNA10, KCNK5, KCNQ2, KCNS1, KCNU1, KCNV2, KDM8, KIF15, KIF22, KIFC2, KIRREL1, KLC4, KLHDC7A, KLHL35, KMT2C, KMT5B, KRT14, KRT15, KRT19, KRT4, L1CAM, LAMA1, LAMA4, LAMB3, LAMC3, LAMP1, LAP3, LCAT, LDB3, LDLRAP1, LEMD3, LENG8, LEPR, LHPP, LIFR, LIG4, LIMA1, LIPA, LMAN1, LMOD3, LPCAT1, LRRC8E, LRRCC1, LTB, LTBP2, LTF, LTO1, LUM, LYPD3, LYPD4, MAB21L3, MAGI3, MAJIN, MALT1, MAP2K5, MATN3, MBOAT2, MC2R, MCOLN3, MECP2, MED12, MED12L, MED14, MEI1, MEP1A, MERTK, METTL22, MFN2, MIEN1, MIMS2, MLC1, MME, MMP13, MMP19, MMP25, MOB2, MORN5, MPZL2, MRGPRF, MRM2, MSH2, MTMR12, MUS81, MVD, MYBPC1, MYCBP2, MYD88, MYG1, MYH11, MYMK, MYO18B, MYO1H, MYOC, MYOCD, MYOF, MYOM1, MYOM3, MYT1, N4BP3, NANOS3, NAP1L4, NAT9, NBEAL2, NCAPD2, NCAPH, NCKAP5, NDST1, NDUFS5, NECTIN2, NEDD4, NEIL1, NFAT5, NFRKB, NGEF, NGF, NINL, NIPA1, NIPAL2, NLRX1, NNMT, NOC2L, NOL10, NOSTRIN, NOTCH2, NOXO1, NPFFR2, NPHS2, NPR3, NR5A1, NRG1, NRROS, NUAK2, NUBP2, NUP133, NUP210L, OBSL1, OCA2, OMA1, OSBP, OSCP1, P2RY6, P4HA2, PACS1, PADI1, PAK4, PAMR1, PARD3, PARP12, PBRM1, PCARE, PCDH12, PCNX3, PCSK7, PDCD11, PDE1A, PDGFRB, PDIA2, PDP2, PEAK1, PECAM1, PEX16, PFAS, PFKL, PGS1, PHLPP2, PIBF1, PIGG, PIGQ, PIGW, PIK3R6, PITPNM3, PIWIL4, PJA1, PKD1, PKHD1L1, PLA2G4D, PLA2G4E, PLAAT1, PLBD1, PLBD2, PLCD4, PLEK, PLEKHA4, PLEKHB1, PLEKHG6, PLS1, PLTP, PLXDC1, PM20D2, PML, PNLIP, PNOC, PODNL1, PODXL2, POLE, POLI, POMT1, PPARGC1A, PPIL6, PPM1H, PPP1R17, PPP1R27, PPWD1, PRELID2, PRIMPOL, PRKACB, PRKAG3, PRKAR2B, PROM2, PRPF6, PRRC2C, PRRG1, PRRG4, PRUNE1, PTCH1, PTCRA, PTGDR, PTGS1, PTK2B, PTK7, PTPN13, PTPN21, PTPN22, PTPRE, PTRH2, PUDP, PUS1, PUSL1, QRICH2, RAD9A, RAG1, RARRES2, RASGRP4, RBM33, RDH5, RECQL, RECQL5, RFC1, RFWD3, RGL1, RGS9, RIMBP2, RIN1, RIOK1, RIOX2, RIPK4, RIPOR3, RNASEH2B, RNF6, RNFT1, RPA1, RPA2, RPGR, RPGRIP1, RTN3, RTTN, RXFP2, S100PBP, SCMH1, SCN11A, SCN4A, SCNN1A, SCNN1B, SDK1, SDK2, SEC14L5, SEC16A, SEC24B, SELP, SEMA3B, SEMA7A, SENP2, SERINC2, SERINC3, SERPINA7, SERPINB5, SETD2, SETDB2, SETX, SFT2D2, SH2D4A, SH3BP2, SH3BP4, SH3RF3, SH3TC2, SHANK2, SHROOM4, SIK3, SIRT5, SKA1, SLC10A1, SLC10A3, SLC12A2, SLC15A3, SLC16A6, SLC1A7, SLC22A4, SLC25A19, SLC25A20, SLC25A40, SLC26A11, SLC27A6, SLC2A13, SLC2A4, SLC2A6, SLC30A2, SLC34A1, SLC34A2, SLC35B4, SLC36A2, SLC37A2, SLC38A1, SLC38A12, SLC38A7, SLC39A4, SLC39A8, SLC41A1, SLC45A3, SLC46A2, SLC46A3, SLC4A1, SLC5A12, SLC6A14, SLC7A1, SLC7A10, SLC9A1, SLC9A2, SLK, SMOC2, SMPD1, SMPD3, SMYD5, SNCA, SNCAIP, SNX29, SOAT2, SORBS1, SOWAHB, SOX13, SPAG16, SPAG17, SPAG4, SPATA18, SPINK1, SRI, SSUH2, ST14, STAB2, STAC, STARD13, STEAP4, STK33, STK40, STPG1, STRIP2, STT3A, STYXL2, SUGCT, SUN2, SVEP1, SYAP1, SYMPK, SYNDIG1, SYNPO2, SYP, TAF4, TAF6, TARBP1, TBATA, TBC1D21, TBC1D32, TBC1D8, TBC1D9B, TCEA2, TCERG1L, TCP11L2, TDG, TDRD6, TERF1, TG, TGM3, THBS4, THRAP3, THTPA, TIFAB, TIMP1, TLCD1, TLR1, TLR6, TMBIM1, TMEM144, TMEM201, TMEM247, TMEM51, TMEM79, TMEM87B, TMPRSS11D, TMPRSS11E, TMPRSS15, TNN, TOGARAM1, TOM1, TOP3A, TOR1AIP1, TOX3, TP63, TRAK2, TRANK1, TRAPPC11, TRAPPC8, TRAPPC9, TRH, TRIB1, TRIM36, TRIM41, TRIM42, TRMT10C, TRMT44, TRPM6, TRPM7, TRPV1, TSC2, TSHZ3, TSPAN13, TSPAN8, TSPYL2, TTC21A, TTC29, TTC7B, TWNK, TXNIP, TYK2, UBAC1, UBP1, UCKL1, UEVLD, UGGT2, UMODL1, UNC5B, UNC5CL, UNC79, UPRT, URB1, USP11, USP25, USP28, USP35, USP42, VCAN, VIT, VLDLR, VMO1, VSIG1, VSIG10L, VWA5B2, WARS2, WDFY3, WDFY4, WDHD1, WDR41, WDR81, WDR91, WDSUB1, WIPF1, WLS, XAB2, XKR7, XXYLT1, YAE1, YBEY, YTHDF1, ZBTB10, ZBTB37, ZC3H12B, ZC3H13, ZC3H4, ZC3H6, ZC3H8, ZCCHC2, ZCCHC8, ZFAND2B, ZFC3H1, ZFHX3, ZFP3, ZNF189, ZNF236, ZNF438, ZNF638, ZNF746, ZNFX1, ZPBP, ZSCAN25, ZSWIM3, ZWILCH
Column: mmc13.xlsx-Table_S12-Table_S12_Convergent_sites_in_nonhearing_genes_between_toothed_whales_and_different_ancestral_branches_of_bats_across_116_mammals_Related_to_Figure_1
Caption: whales and different ancestral branches of bats across 116 mammals, related to Figure 1, **Table S12. Convergent sites in nonhearing genes between toothed whales and different ancestral branches of bats across 116 mammals, related to Figure 1**  Table S12. Convergent sites in nonhearing genes between toothed whales and different ancestral branches of bats across 116 mammals, related to Figure 1

Genes (897): AACS, ABCA12, ABCA3, ABCC10, ABCC8, ABCF3, ABHD11, ACAP3, ACD, ACER3, ACKR2, ACRBP, ACSF3, ACSL3, ACSL5, ACSS3, ADAM11, ADAMTS1, ADAR, ADCK5, ADCY6, ADGRA3, ADGRE1, ADGRL4, ADPRM, ADRA1A, AFF1, AFTPH, AHDC1, AKAP10, AKAP13, AKAP3, AKNA, ALAS1, ALDH1L1, ANKRD27, ANKRD42, ANKRD60, AOAH, AP2A2, AP5Z1, APBA2, APBA3, APLP1, ARAP1, ARAP3, ARHGAP21, ARHGAP32, ARHGAP45, ARHGEF10, ARHGEF16, ARHGEF19, ARHGEF37, ARID4B, ARMC12, ARMCX2, ARSG, ASB16, ASCC1, ASGR2, ASS1, ATF3, ATF7IP, ATG2B, ATP10B, ATP11C, ATP12A, ATP13A3, ATP23, ATP4B, ATXN1, AXIN2, AXL, B3GAT1, BAIAP2, BAIAP2L1, BAIAP3, BBS7, BCAR3, BCAT1, BCL7A, BCL9L, BCO1, BEGAIN, BEST2, BFSP1, BICD1, BIN1, BIRC3, BLM, BLNK, BLTP2, BNC2, BPHL, BPIFC, BRD7, BRINP1, BRWD3, BSN, BTC, BTG2, BTNL9, BUB1, BUB1B, C11orf52, C2CD3, C5, C6, C9, CABIN1, CABLES2, CACNA1I, CACNA2D2, CACNG1, CALCR, CAND2, CAPN5, CARMIL2, CARNS1, CASKIN1, CASZ1, CBLC, CBR4, CC2D2A, CCDC14, CCDC158, CCDC184, CCDC22, CCDC40, CCDC77, CCDC88B, CCDC92, CCNL1, CCSER1, CCT2, CD101, CD22, CD68, CDA, CDC37L1, CDC45, CDC6, CDCA8, CDCP2, CDH1, CDH17, CDH20, CDH6, CDHR1, CDK5RAP2, CENPE, CEP104, CEP135, CERK, CERS5, CFAP161, CFAP65, CFAP69, CFAP70, CGN, CHAT, CHCT1, CHRDL2, CHST10, CHST3, CHST8, CLDN12, CLDN14, CLMN, CLSTN1, CLYBL, CNBD2, CNFN, CNGB1, CNMD, CNTRL, COBL, COL12A1, COL16A1, COL1A2, COL20A1, COL4A4, COL4A5, COL6A6, COL7A1, COL8A1, COL9A1, COL9A3, COMMD6, COMP, COMTD1, CPAP, CPB2, CPSF1, CPVL, CPZ, CREBRF, CRHR2, CRYBG1, CSF1R, CSF3, CSF3R, CSTL1, CTNS, CUL7, CUX2, CWC27, CYP27B1, D2HGDH, DAGLB, DCAF12, DCAF6, DCBLD2, DCHS1, DCPH1, DCST1, DDX20, DDX24, DDX60, DENND3, DGKZ, DHCR24, DHCR7, DHX36, DIS3L2, DIXDC1, DLG1, DLGAP4, DLL4, DMXL1, DNAJA3, DNAJC13, DNAL1, DNTTIP1, DOCK10, DOCK9, DOK2, DOK5, DOK7, DOP1B, DPAGT1, DPP6, DRC4, DSC2, DSCC1, DSP, DUOX2, DYNC2LI1, E2F2, EARS2, ECSIT, EDN2, EEF2K, EIF2B5, EIF3A, ELANE, ELF3, ELF4, ELK3, ELMO3, ELP4, ELP5, ELP6, EMILIN2, ENPP3, ENPP5, EPAS1, EPB41L2, EPC1, EPHB3, EPN1, ERAP1, ERGIC2, ERO1B, ESPL1, ESYT1, ESYT3, EVPL, F13A1, F2RL1, FAM114A2, FAM120B, FAM131B, FAM13B, FAM149B1, FAM151A, FAM162A, FAM167A, FAM3D, FANCC, FAT2, FAT4, FBH1, FCRLA, FGD3, FGF5, FHIP2B, FKBP15, FMN1, FMO2, FMO3, FN1, FNDC1, FNDC3A, FOSB, FOXK1, FREM1, FREM2, FRMPD1, FRS2, FRS3, FRY, FSAF1, FSD2, FTSJ3, FURIN, G6PC3, GAB2, GAB3, GABRD, GALC, GALNT11, GAS6, GCC2, GCDH, GDA, GFM2, GIGYF1, GJC1, GK5, GLB1L, GLRA2, GNG4, GNPAT, GOLGA5, GOT1, GP6, GPA33, GPAT2, GPATCH2L, GPC1, GPI, GPR149, GPR156, GPR17, GPR171, GPR31, GPRC5A, GRIA2, GTF2F1, H6PD, HACL2, HAL, HARS2, HEATR3, HEATR6, HENMT1, HERPUD1, HHATL, HIVEP2, HORMAD1, HOXB13, HR, HRH3, HSD11B2, HSD17B1, HSD17B13, HSD17B7, HSF5, HSPG2, HTR3B, HTR5A, HTT, IBSP, IBTK, IFIH1, IGF1R, IGF2R, IGSF10, IGSF8, IHO1, IKZF1, IL17RA, IL1RN, IL22RA2, INPP5J, INSRR, INTS1, IP6K3, IQGAP3, IQUB, IRAK1, IRF9, ISCA2, ITGA11, ITGA2B, ITGA7, ITIH1, ITPKB, ITPR2, JAK3, KANSL1, KAT6A, KBTBD12, KCNA10, KCNK5, KCNQ2, KCNS1, KCNU1, KCNV2, KDM8, KIF15, KIF22, KIFC2, KIRREL1, KLC4, KLHDC7A, KLHL35, KMT2C, KMT5B, KRT14, KRT15, KRT19, KRT4, L1CAM, LAMA1, LAMA4, LAMB3, LAMC3, LAMP1, LAP3, LCAT, LDB3, LDLRAP1, LEMD3, LENG8, LEPR, LHPP, LIFR, LIG4, LIMA1, LIPA, LMAN1, LMOD3, LPCAT1, LRRC8E, LRRCC1, LTB, LTBP2, LTF, LTO1, LUM, LYPD3, LYPD4, MAB21L3, MAGI3, MAJIN, MALT1, MAP2K5, MATN3, MBOAT2, MC2R, MCOLN3, MECP2, MED12, MED12L, MED14, MEI1, MEP1A, MERTK, METTL22, MFN2, MIEN1, MIMS2, MLC1, MME, MMP13, MMP19, MMP25, MOB2, MORN5, MPZL2, MRGPRF, MRM2, MSH2, MTMR12, MUS81, MVD, MYBPC1, MYCBP2, MYD88, MYG1, MYH11, MYMK, MYO18B, MYO1H, MYOC, MYOCD, MYOF, MYOM1, MYOM3, MYT1, N4BP3, NANOS3, NAP1L4, NAT9, NBEAL2, NCAPD2, NCAPH, NCKAP5, NDST1, NDUFS5, NECTIN2, NEDD4, NEIL1, NFAT5, NFRKB, NGEF, NGF, NINL, NIPA1, NIPAL2, NLRX1, NNMT, NOC2L, NOL10, NOSTRIN, NOTCH2, NOXO1, NPFFR2, NPHS2, NPR3, NR5A1, NRG1, NRROS, NUAK2, NUBP2, NUP133, NUP210L, OBSL1, OCA2, OMA1, OSBP, OSCP1, P2RY6, P4HA2, PACS1, PADI1, PAK4, PAMR1, PARD3, PARP12, PBRM1, PCARE, PCDH12, PCNX3, PCSK7, PDCD11, PDE1A, PDGFRB, PDIA2, PDP2, PEAK1, PECAM1, PEX16, PFAS, PFKL, PGS1, PHLPP2, PIBF1, PIGG, PIGQ, PIGW, PIK3R6, PITPNM3, PIWIL4, PJA1, PKD1, PKHD1L1, PLA2G4D, PLA2G4E, PLAAT1, PLBD1, PLBD2, PLCD4, PLEK, PLEKHA4, PLEKHB1, PLEKHG6, PLS1, PLTP, PLXDC1, PM20D2, PML, PNLIP, PNOC, PODNL1, PODXL2, POLE, POLI, POMT1, PPARGC1A, PPIL6, PPM1H, PPP1R17, PPP1R27, PPWD1, PRELID2, PRIMPOL, PRKACB, PRKAG3, PRKAR2B, PROM2, PRPF6, PRRC2C, PRRG1, PRRG4, PRUNE1, PTCH1, PTCRA, PTGDR, PTGS1, PTK2B, PTK7, PTPN13, PTPN21, PTPN22, PTPRE, PTRH2, PUDP, PUS1, PUSL1, QRICH2, RAD9A, RAG1, RARRES2, RASGRP4, RBM33, RDH5, RECQL, RECQL5, RFC1, RFWD3, RGL1, RGS9, RIMBP2, RIN1, RIOK1, RIOX2, RIPK4, RIPOR3, RNASEH2B, RNF6, RNFT1, RPA1, RPA2, RPGR, RPGRIP1, RTN3, RTTN, RXFP2, S100PBP, SCMH1, SCN11A, SCN4A, SCNN1A, SCNN1B, SDK1, SDK2, SEC14L5, SEC16A, SEC24B, SELP, SEMA3B, SEMA7A, SENP2, SERINC2, SERINC3, SERPINA7, SERPINB5, SETD2, SETDB2, SETX, SFT2D2, SH2D4A, SH3BP2, SH3BP4, SH3RF3, SH3TC2, SHANK2, SHROOM4, SIK3, SIRT5, SKA1, SLC10A1, SLC10A3, SLC12A2, SLC15A3, SLC16A6, SLC1A7, SLC22A4, SLC25A19, SLC25A20, SLC25A40, SLC26A11, SLC27A6, SLC2A13, SLC2A4, SLC2A6, SLC30A2, SLC34A1, SLC34A2, SLC35B4, SLC36A2, SLC37A2, SLC38A1, SLC38A12, SLC38A7, SLC39A4, SLC39A8, SLC41A1, SLC45A3, SLC46A2, SLC46A3, SLC4A1, SLC5A12, SLC6A14, SLC7A1, SLC7A10, SLC9A1, SLC9A2, SLK, SMOC2, SMPD1, SMPD3, SMYD5, SNCA, SNCAIP, SNX29, SOAT2, SORBS1, SOWAHB, SOX13, SPAG16, SPAG17, SPAG4, SPATA18, SPINK1, SRI, SSUH2, ST14, STAB2, STAC, STARD13, STEAP4, STK33, STK40, STPG1, STRIP2, STT3A, SUGCT, SUN2, SVEP1, SYAP1, SYMPK, SYNDIG1, SYNPO2, SYP, TAF4, TAF6, TARBP1, TBATA, TBC1D21, TBC1D32, TBC1D8, TBC1D9B, TCEA2, TCERG1L, TCP11L2, TDG, TDRD6, TERF1, TG, TGM3, THBS4, THRAP3, THTPA, TIFAB, TIMP1, TLCD1, TLR1, TLR6, TMBIM1, TMEM144, TMEM201, TMEM247, TMEM51, TMEM79, TMEM87B, TMPRSS11D, TMPRSS11E, TMPRSS15, TNN, TOGARAM1, TOM1, TOP3A, TOR1AIP1, TOX3, TP63, TRAK2, TRANK1, TRAPPC11, TRAPPC8, TRAPPC9, TRH, TRIB1, TRIM36, TRIM41, TRIM42, TRMT10C, TRMT44, TRPM6, TRPM7, TRPV1, TSC2, TSHZ3, TSPAN13, TSPAN8, TSPYL2, TTC21A, TTC29, TTC7B, TWNK, TXNIP, TYK2, UBAC1, UBP1, UCKL1, UEVLD, UGGT2, UMODL1, UNC5B, UNC5CL, UNC79, UPRT, URB1, USP11, USP25, USP28, USP35, USP42, VCAN, VIT, VLDLR, VMO1, VSIG1, VSIG10L, VWA5B2, WARS2, WDFY3, WDFY4, WDHD1, WDR41, WDR81, WDR91, WDSUB1, WIPF1, WLS, XAB2, XKR7, XXYLT1, YAE1, YBEY, YTHDF1, ZBTB10, ZBTB37, ZC3H12B, ZC3H13, ZC3H4, ZC3H6, ZC3H8, ZCCHC2, ZCCHC8, ZFAND2B, ZFC3H1, ZFHX3, ZFP3, ZNF189, ZNF236, ZNF438, ZNF638, ZNF746, ZNFX1, ZPBP, ZSCAN25, ZSWIM3, ZWILCH
Column: mmc13.xlsx-Table_S12-Unnamed_1

Paper: PMC8980745 (part 1 of 35)
